Gene lists read by software from the paper's tables and supplementary files (Rummagene). Names were converted to human gene symbols, whatever the organism studied; row order is not kept.

Genes (14): ANXA1, CD59, COPZ1, CTDSP2, FBL, KIF1B, MAP4K5, MYOF, PCSK5, PHGDH, PSMD13, PUF60, RPL8, ZNF717
Column: KRNB_18_1932345.nxml--Gene
Caption: if variants are included that are only above 10% of the total RNA reads (**Table 5**)  A-T variants observedMAP4K5COPZ1MDP1, NEDD8-MDP1PHGDHCD59KIF1BFBLMYOFFAM136A, AC022201.5PUF60ANXA1ZNF717PSMD13CTDSP2PCSK5RPL8

Paper: PMC8632122
